Paper: PMC11307949
Source: Rummagene, which extracts columns of genes from supplementary tables. Genes are given as human symbols even where the study used another organism, and not in the table's order.

Column: main.nxml-Table_2-CRC-related_genes
Genes (23): APC ATM AXIN2 BLM BMPR1A CHEK2 EPCAM GALNT12 GREM1 MLH1 MSH2 MSH3 MSH6 MUTYH NTHL1 PMS2 POLD1 POLE PTEN RPS20 SMAD4 STK11 TP53

Column: mmc1.docx-5-Gene_sequenced
Genes (95): ABRAXAS1 AIP ALK APC ATM AXIN2 BAP1 BARD1 BLM BMPR1A BRCA1 BRCA2 BRIP1 BUB1B CASR CDC73 CDH1 CDK4 CDKN1B CDKN1C CDKN2A CEBPA CEP57 CHEK2 CTNNA1 DICER1 DIS3L2 EGFR ENG EPCAM FANCA FANCC FH FLCN GALNT12 GATA2 GEN1 GPC3 GREM1 HOXB13 HRAS KIT MAX MEN1 MET MITF MLH1 MRE11 MSH2 MSH3 MSH6 MUTYH NBN NF1 NF2 NTHL1 PALB2 PDGFRA PHOX2B PMS2 POLD1 POLE POT1 PRKAR1A PTCH1 PTEN RAD50 RAD51C RAD51D RB1 RECQL4 RET RNF43 RPS20 RUNX1 SDHA SDHAF2 SDHB SDHC SDHD SMAD4 SMARCA4 SMARCB1 SMARCE1 STK11 SUFU TERT TMEM127 TP53 TSC1 TSC2 VHL WRN WT1 XRCC2

Column: mmc1.docx-7-Gene
Genes (24): APC ATM AXIN2 BLM BMPR1A BRCA1 BRCA2 CDH1 CHEK2 EPCAM GALNT12 GREM1 MLH1 MSH2 MSH6 MUTYH PMS2 POLD1 POLE PTEN RPS20 SMAD4 STK11 TP53
